Gene lists read by software from the paper's tables and supplementary files (Rummagene). Names were converted to human gene symbols, whatever the organism studied; row order is not kept.

Genes (14): PMCH, ALOX15, IGFL1, PNLIPRP3, ARG1, CCL26, CDH26, CDA, CTSC, FLG, GCNT3, SPINK7, TNFAIP6, ANO1
Column: v1.xml-TABLE_II-Gene

Paper: PMC6556402
